Paper: PMC11349952
Source: Rummagene, which extracts columns of genes from supplementary tables. Genes are given as human symbols even where the study used another organism, and not in the table's order.

Column: 41398_2024_Article_3056.nxml-Table_1-Tissue
Genes (7): FRZB LYZ AGRP LRP8 FLRT3 IL36A MMEL1

Column: 41398_2024_3056_MOESM1_ESM.xlsx-S3-Unnamed_1
Genes (325): GDF15 NRCAM CCL4L1 UFC1 TNFSF15 LRIG3 OLR1 NAGK HMGN1 IBSP JUN POSTN APOL1 IL36A MAPKAPK3 OAS1 REG4 CAMK1 IL1RAP HP SEMA5A BMP6 IL22 SEMA3A CTSB KRT18 LILRB1 TNFSF8 CD209 PLA2G2A IFNGR2 CCL16 NTN4 POMC GRN ADGRE2 LEPR UBE2G2 CD93 IFNAR1 SIGLEC9 MAP2K4 SMPDL3A CFB SPARCL1 POR MMP12 FLRT3 GSTP1 GPNMB ACP1 NAAA COLEC12 BGLAP CCL2 CKAP2 HGFAC CCL23 SIGLEC14 C7 SERPINA10 CD5L TNC MFRP WFIKKN2 FRZB ESR1 CRYZL1 ISLR2 CD274 SELL IMPDH1 CD27 PLXNB2 ICOSLG THBS2 MSN TXNDC12 MAPK11 IGFBP7 IL18R1 COTL1 RET CADM1 CFC1 LMAN2 ICAM1 PDGFRA TNFRSF19 NXPH1 IL9 FAM3B VWF TFPI PIGR SPINT2 MICB DPP7 KLK8 CTSA BST1 LYZ CFHR5 ACP5 C3 FLRT2 CST4 PCSK9 CD300C CTSH LILRB2 SELP CD33 PDGFC ERP29 CNTN5 TNFRSF13C EGFR CALR SIGLEC7 FGF19 IL6R ESD EGF ANGPTL3 CTSS HAT1 IGF2R CST6 H2AZ1 GPC5 CAPG USP25 MYBPC1 CST5 RXFP1 IDUA RARRES2 IL34 PLXNC1 ARSA PTEN IL16 SNRPF ICAM5 REG1A LGALS9 LAYN AIMP1 CHIT1 CDH3 CLEC7A WIF1 IL17RA VTN VIP CD84 DLL4 FGF7 MMEL1 SAA1 PI3 FAS CCL21 CASP2 CDON PLA2G7 IL1R2 SLPI CRIPTO CCL15 AKR1A1 MMP2 SMOC1 IL10RA ADSL UBC ERAP1 HGF HPX CST2 GNS NPPB NID1 FAM107B FSTL3 ENTPD1 HAVCR2 EPHB6 PSME1 AFP THBS4 CRELD1 LRPAP1 PTPN1 KDR ANGPT1 PLG IL33R YWHAZ CTSF TIE1 SCARF1 GHR KLKB1 FUT5 APOB CASP10 SMAD2 CNTN2 GNLY IFNG GZMA ULBP3 MST1 SIGLEC6 AREG IL1R1 SPON1 TNFRSF13B CPE MIA CHI3L1 ENTPD5 PGM1 GPC2 PGK1 PRLR ASAH2 CCL22 FCRL3 MED1 SUMO3 ADAMTS5 CST7 CLIC1 ECM1 EPHA1 JAK2 PDGFRB COLEC11 HAAO DPT AGRP CTSG F11 HEMK2 FAM3D TPSB2 ANG F5 TGFBR3 F7 RSPO2 SPP1 MAP2K2 NID2 TGFBI TNFSF13B FOLH1 BSG LRP8 CSF3 MMP8 RAC1 LGALS8 CXCL16 SEMA3E NTN1 CXCL1 CCL25 SPOCK2 RTN4R IDE SELE HAPLN1 FCGR2B IL25 IGFBP1 SERPING1 APP FCGR2A PPIF PCSK7 KLK11 IL17RD FCN2 PDE2A ADAMTS13 FUT3 SLAMF7 CA4 MICA NRP1 HSPD1 SERPIND1 LYN FLT4 ERBB3 H3C1 ECE1 GPC6 CDNF ESM1 PGD GSN DLL1 HRG GH1 LGALS3 PRDX6 TNFRSF17 LY86 PROC TNFAIP6 KYNU BCL6 APOE PRKCI S100A12 PDIA3 CPNE1 PYY TNFRSF1B GP6

Column: 41398_2024_3056_MOESM1_ESM.xlsx-S5-Unnamed_1
Genes (290): FSTL3 PDGFRB SIGLEC9 HSPD1 IBSP CASP10 GRN SEMA3A TIE1 LYZ HP FLRT3 LRIG3 KLK8 IL1R2 CHIT1 FAM3D LMAN2 APOL1 IL1RAP MAPK11 SPON1 DPT CFB CCL25 CADM1 SLPI CDON TFPI LRPAP1 FGF19 SEMA3E CST5 USP25 CD5L LILRB2 FLT4 NID2 NID1 FCGR2A ESD CCL23 LGALS9 PRDX6 KYNU ANGPTL3 MSN IL36A MICA PCSK7 FAM107B NTN4 NTN1 HGFAC CCL4L1 CST2 FRZB THBS4 GDF15 GPC5 GP6 CTSS PDIA3 MST1 GPC2 TXNDC12 SCARF1 IL17RD APP AFP GH1 CD209 CASP2 HPX PLG CD274 IL33R PIGR MAP2K4 ICOSLG DLL1 CXCL1 APOB SIGLEC14 TNFRSF13C FAS RXFP1 AREG PLA2G2A EPHA1 VTN CCL21 AKR1A1 SELE PDE2A PPIF EGFR KLK11 APOE SIGLEC7 CALR IDUA CRYZL1 IGFBP1 S100A12 ENTPD1 AGRP HMGN1 PGK1 ADAMTS5 ARSA PDGFC SEMA5A ESR1 SELP CRELD1 GNLY HGF SNRPF CAPG IL6R PROC GSN VWF CKAP2 MAPKAPK3 PLXNC1 ADGRE2 IFNG CST4 KDR UBE2G2 IL34 VIP FCN2 CD27 YWHAZ PGD UFC1 IL18R1 ICAM5 MIA PCSK9 RTN4R LYN MMP8 IL1R1 PTPN1 NRCAM PLA2G7 CTSA FGF7 IMPDH1 BCL6 POSTN TNFRSF1B CTSF EPHB6 TNFSF15 TNFRSF13B SMAD2 WIF1 COLEC11 NAGK HEMK2 IL17RA H3C1 MFRP SPOCK2 CD33 LRP8 NXPH1 F11 TNC SERPIND1 ECM1 ESM1 KRT18 GNS TGFBI CTSG PTEN CHI3L1 FCGR2B IDE IL9 CTSB ULBP3 BGLAP CSF3 ACP1 LILRB1 BMP6 NAAA CPNE1 PRKCI ASAH2 TPSB2 COTL1 SMOC1 TNFSF8 POMC BST1 CDNF ENTPD5 CNTN2 KLKB1 SAA1 CLEC7A MED1 IFNGR2 GSTP1 CRIPTO SERPING1 PYY FUT5 MMEL1 LGALS3 BSG CST7 ADAMTS13 IGF2R IGFBP7 ACP5 CCL22 C3 SMPDL3A GHR CFHR5 TNFRSF19 LY86 MMP2 NPPB JAK2 CCL16 TNFAIP6 FUT3 RAC1 TNFSF13B RET WFIKKN2 SERPINA10 SPARCL1 SPP1 MAP2K2 ANG LEPR ICAM1 SIGLEC6 FAM3B RARRES2 DPP7 SELL AIMP1 SPINT2 GPNMB ERAP1 HRG FOLH1 CST6 F7 MICB REG4 NRP1 OAS1 CCL2 THBS2 CLIC1 ISLR2 CTSH SLAMF7 H2AZ1 ANGPT1 POR CAMK1 PDGFRA CA4 FCRL3 MYBPC1 ECE1 C7 IL25 PSME1 JUN HAPLN1 HAAO PGM1 CD93 DLL4 ERP29

Column: 41398_2024_3056_MOESM1_ESM.xlsx-S6-Unnamed_1
Genes (288): CRIPTO EGFR LMAN2 KLKB1 LGALS9 NTN4 TNFRSF13C MIA CST7 SMPDL3A CHI3L1 CKAP2 CCL25 VIP H2AZ1 SIGLEC6 APOB AFP MSN GSN ECE1 CST5 ISLR2 HMGN1 FCRL3 VTN LY86 PLA2G7 CCL22 CCL2 NRP1 PLXNC1 PDE2A FCGR2A CDNF PDIA3 ESR1 UFC1 PIGR RTN4R GSTP1 RAC1 IFNGR2 GPNMB ICAM5 PPIF JAK2 FRZB IGFBP7 MMP8 BGLAP JUN ULBP3 SERPING1 GPC2 CASP10 TNFRSF1B ESD PGK1 H3C1 APOE FCN2 LGALS3 PCSK7 MMEL1 MAPK11 ANG CAMK1 F11 TNC EPHB6 SERPIND1 TNFSF13B HAAO MICB LYZ HEMK2 IL9 SPINT2 ACP1 GP6 GRN SAA1 FUT5 BSG IGF2R POSTN FAS CRYZL1 IL17RD AGRP FAM3B LEPR CLIC1 NID1 IL25 APP FOLH1 MAP2K4 CRELD1 CD93 PRDX6 CXCL1 CFHR5 SCARF1 SLPI ICAM1 TIE1 CTSS MFRP S100A12 MAPKAPK3 TNFAIP6 IFNG ERAP1 ESM1 BST1 POR CD33 CD274 FUT3 NTN1 PTEN PLA2G2A SLAMF7 PSME1 SPARCL1 PYY KLK8 CDON IMPDH1 DLL4 IL6R SEMA3E LYN C3 PCSK9 CTSF SELP LRP8 IDE KYNU LRIG3 CALR AIMP1 PTPN1 SELL ERP29 PGM1 FSTL3 ADAMTS5 CA4 ASAH2 HAPLN1 IDUA HP KRT18 PDGFC SMAD2 ENTPD1 IL18R1 CTSH IBSP TNFRSF17 LRPAP1 FLT4 HPX HGF MYBPC1 IL36A HGFAC CASP2 ENTPD5 HSPD1 YWHAZ F7 KDR TNFSF8 CSF3 OAS1 LILRB1 CD5L CD209 LILRB2 CST2 IL33R FGF19 REG4 FAM3D HRG GHR MED1 CTSB CCL23 NAAA DLL1 GNS CCL16 DPP7 KLK11 AKR1A1 PRKCI NPPB TNFRSF13B GPC5 TXNDC12 APOL1 NRCAM NAGK CST6 MST1 IL1R2 CPNE1 RXFP1 SPP1 SIGLEC7 ADAMTS13 ADGRE2 TNFSF15 FCGR2B FLRT3 SELE RARRES2 FAM107B MAP2K2 PROC GNLY RET PGD MMP2 SIGLEC14 WFIKKN2 FGF7 NID2 GDF15 BCL6 IGFBP1 DPT UBE2G2 CCL4L1 ARSA THBS2 PDGFRB AREG USP25 ANGPTL3 EPHA1 VWF PLG NXPH1 MICA SPOCK2 SEMA5A ANGPT1 ECM1 CFB SEMA3A CTSG CCL21 IL22 C7 CADM1 ACP5 ICOSLG SNRPF TFPI IL1RAP PDGFRA SMOC1 CNTN2 SERPINA10 SIGLEC9 GH1 TPSB2 BMP6 COLEC11 POMC TGFBI IL34 THBS4 CST4 CLEC7A CD27 CTSA CHIT1 SPON1 COTL1 TNFRSF19

Column: 41398_2024_3056_MOESM1_ESM.xlsx-S7-Unnamed_1
Genes (222): NID2 MAP2K4 BST1 RXFP1 MICB PDE2A DPT MAP2K2 ASAH2 TNFRSF19 CD93 ECM1 LYZ HEMK2 ANGPT1 IL33R FRZB TNFSF8 TNFSF13B FGF7 TIE1 IBSP MIA SIGLEC14 SERPIND1 SEMA5A GHR S100A12 LILRB1 FAM3D SELL SEMA3E OAS1 MED1 POMC RTN4R CCL25 APOB FAM107B SLPI CD33 SEMA3A ESR1 IL9 PSME1 CD27 PDGFRB PIGR IL22 GPNMB ULBP3 FUT5 CRELD1 ISLR2 SMAD2 NTN4 LRPAP1 HAPLN1 ARSA CST5 CASP10 PGM1 C3 CTSB GPC2 PTPN1 TNFRSF1B GP6 ICAM1 KDR KYNU CD209 JUN SLAMF7 HP CTSG H3C1 GDF15 CCL16 IDUA LRIG3 MYBPC1 ADGRE2 PDGFC PCSK7 CRIPTO TNFSF15 BSG CST4 CTSA FAS H2AZ1 ICAM5 WFIKKN2 PTEN GNLY PPIF MSN MMEL1 LILRB2 CPNE1 TXNDC12 RET CLEC7A CLIC1 IGF2R SELP FLT4 GPC5 FAM3B APP MICA PROC SERPINA10 TNFRSF13C LGALS3 IL6R CFHR5 FGF19 CRYZL1 IGFBP1 EPHB6 IFNGR2 VIP UFC1 FOLH1 IL36A FUT3 SPARCL1 ACP1 CA4 FCN2 IDE IL18R1 ADAMTS13 IL1RAP CD274 FCGR2A TPSB2 REG4 CSF3 F7 KLK8 CCL23 CST7 C7 CHIT1 THBS2 CAMK1 HMGN1 CALR HGFAC ERP29 IL34 F11 PRDX6 TNFRSF17 SIGLEC6 USP25 GRN ENTPD1 NRCAM ANG TGFBI NAAA SPINT2 IGFBP7 AFP LMAN2 RAC1 CTSS ADAMTS5 ERAP1 TFPI APOL1 LY86 DLL4 NXPH1 PDGFRA PLA2G2A IL25 IL17RD SMPDL3A FCRL3 TNFRSF13B GH1 SERPING1 HRG TNC CNTN2 IL1R1 GSTP1 CST2 ANGPTL3 SPOCK2 PLG COTL1 ESM1 MAPKAPK3 CASP2 KLKB1 CXCL1 HAAO CDON HPX CHI3L1 APOE SCARF1 BMP6 ENTPD5 HGF FLRT3 SELE JAK2 AKR1A1 BCL6 NRP1 MAPK11 NTN1 PGD LGALS9 SAA1

Column: 41398_2024_3056_MOESM1_ESM.xlsx-S9-Unnamed_2
Genes (46): HTR3A CHRM3 ADORA2A HTR2C IMPA2 DRD2 HTR5A HRH3 HTR1E ADRA1B GSK3B HTR1A CHRM1 DRD3 DRD5 IMPA1 HTR6 ADORA1 ADRA2C HTR2A CHRNA1 ADRA2A HRH2 OPRM1 DRD1 ADRA2B OPRK1 HTR2B GRIA1 OPRD1 HRH1 CHRM5 SLC6A3 GRIA3 ADRB2 HRH4 CHRM2 CHRM4 ADRB1 DRD4 SLC6A4 HTR1B HTR1D HTR7 ADRA1A CACNA1E
